Source: Rummagene, which extracts columns of genes from supplementary tables. Genes are given as human symbols even where the study used another organism, and not in the table's order.

Genes (28): HOXB2 STAT1 JUNB PLAGL1 TGIF1 HIVEP1 ELF1 HIF1A RUNX1 BHLHE40 IRF7 RFX5 BACH1 IKZF1 FOS FOSL1 FLI1 CREM ETV7 MITF ELF4 EGR2 ENO1 FOSL2 CBFB NFATC1 HLX NR4A1
Column: LSA-2024-02808.nxml-Table_2-TF

Paper: PMC11519322
